Gene lists read by software from the paper's tables and supplementary files (Rummagene). Names were converted to human gene symbols, whatever the organism studied; row order is not kept.

Genes (116): UNC5D, DDAH2, KDM6A, PLA2G4A, NAPB, UGP2, PGK1, FBXL3, BMP2K, UBE2E2, FABP5, P2RX5, FAM120C, AREG, INSIG1, STARD4, NUP62CL, CITED2, SMAD6, STMN1, ANGPTL5, RHBDL2, LRP8, ACTR3, GPR62, CMSS1, DDX27, IDS, ARFGEF2, CXCL8, RNF150, ATP11A, TBC1D8B, DPT, MBOAT1, MAP3K13, NDUFAF2, LIMD1, MND1, FANCD2, FN1, ARHGAP6, CDON, PRF1, ADPGK, VDAC1, S100A14, TMEM116, SIRPA, KCNJ3, OGDHL, ADARB1, ATXN1, TERB2, RNF24, FLNB, UBE2E3, CAMKMT, KIF20A, LRRC49, CACNA1E, BLTP1, SERTM1, CAV2, ELL2, ANGPT4, MTR, TNIK, ASPH, DENND5B, POLR3A, RNF216, CDH2, ELK4, NT5E, STARD8, KCNH7, DNAI3, UEVLD, SCOC, TNFRSF11B, PATJ, REEP5, ERCC6, SSH2, TAFA4, SLC4A9, HNRNPD, USP54, RSBN1, EPHX2, PTGES3L, FAM13A, PM20D2, BICC1, NRIP3, PHF21A, AK5, AKT3, DDAH1, SOX9, AGTR1, GNG4, NEK2, JAKMIP3, GCNT1, TBL2, NET1, ZFHX4, SPDL1, CRISPLD2, ZNF608, PBK, MYO1D, TUB, IGFBP4
Column: Table_7.XLS-sheet1-Unnamed_2

Paper: PMC11705092
